Paper: PMC3836234 (part 3 of 7)
Gene lists read by software from the paper's tables and supplementary files (Rummagene). Names were converted to human gene symbols, whatever the organism studied; row order is not kept.

Column: NIHMS53739-supplement-6.xlsx-Gene_sets-Unnamed_187
Caption: The list of the specific gene sets analysed and their sources are available in **Supplementary Table 4**
Genes (13): CDCA8, SYT13, FCER2, TP63, ZMYM5, SLC44A2, DCAF4, SLC25A20, NAALAD2, MFGE8, PDLIM2, PNMA2, CENPF

Column: NIHMS53739-supplement-6.xlsx-Gene_sets-Unnamed_188
Caption: The list of the specific gene sets analysed and their sources are available in **Supplementary Table 4**
Genes (12): TMEM158, POLQ, CCL20, WSB1, AGK, PPBP, PTPRE, TGFB2, GCSAM, DAAM1, MLLT1, UBN1

Column: NIHMS53739-supplement-6.xlsx-Gene_sets-Unnamed_189
Caption: The list of the specific gene sets analysed and their sources are available in **Supplementary Table 4**
Genes (13): LGALS1, TGFB3, FSCN1, IL4R, XPO5, PPIF, MRTO4, SPAG5, RAD51AP1, VAMP5, ZEB2, BUB1B, KCNC2

Column: NIHMS53739-supplement-6.xlsx-Gene_sets-Unnamed_190
Caption: The list of the specific gene sets analysed and their sources are available in **Supplementary Table 4**
Genes (12): PPARGC1A, PPP1R15A, POC1A, NBR1, IFI27, TGFBI, PPP3CC, TACC3, PRR15, ZBED2, ANOS1, TRAT1

Column: NIHMS53739-supplement-6.xlsx-Gene_sets-Unnamed_191
Caption: The list of the specific gene sets analysed and their sources are available in **Supplementary Table 4**
Genes (11): BANP, OSBP2, COL12A1, PDZK1IP1, GINS1, TRIM24, ZNF236, CCNL1, CDC25C, ING4, CYP7B1

Column: NIHMS53739-supplement-6.xlsx-Gene_sets-Unnamed_192
Caption: The list of the specific gene sets analysed and their sources are available in **Supplementary Table 4**
Genes (11): UBE2T, ADGRV1, PTGS2, IL18RAP, JADE2, TGM1, POSTN, PDK4, REEP1, G6PD, TFEB

Column: NIHMS53739-supplement-6.xlsx-Gene_sets-Unnamed_193
Caption: The list of the specific gene sets analysed and their sources are available in **Supplementary Table 4**
Genes (11): PTHLH, CX3CL1, TRIM37, COL12A1, TRPC3, CD14, TCOF1, SERPINH1, TIMP1, SERPINB3, CDS1

Column: NIHMS53739-supplement-6.xlsx-Gene_sets-Unnamed_194
Caption: The list of the specific gene sets analysed and their sources are available in **Supplementary Table 4**
Genes (11): PTPRE, CYP39A1, PTGER3, TACC3, DDIT4, SERPINB4, KRT7, PLA2G7, TLR2, KRT80, CDH13

Column: NIHMS53739-supplement-6.xlsx-Gene_sets-Unnamed_195
Caption: The list of the specific gene sets analysed and their sources are available in **Supplementary Table 4**
Genes (11): KCNAB1, TMEM97, IDS, CDH4, MAP3K20, BDH2, DBF4, CDC20, TM4SF1, TNC, PTX3

Column: NIHMS53739-supplement-6.xlsx-Gene_sets-Unnamed_196
Caption: The list of the specific gene sets analysed and their sources are available in **Supplementary Table 4**
Genes (11): MATR3, PRC1, DIAPH3, NTRK1, CYSLTR1, DYNC2H1, TSPAN7, ST6GAL2, NEDD9, TK1, PVR

Column: NIHMS53739-supplement-6.xlsx-Gene_sets-Unnamed_197
Caption: The list of the specific gene sets analysed and their sources are available in **Supplementary Table 4**
Genes (10): CCL23, NUMBL, RAPH1, FYN, NT5E, HSD17B1, CACNA1C, S100A8, ANO1, MYBL2

Column: NIHMS53739-supplement-6.xlsx-Gene_sets-Unnamed_198
Caption: The list of the specific gene sets analysed and their sources are available in **Supplementary Table 4**
Genes (11): PMEPA1, PRSS23, CENPF, NAV3, ADRA1B, CDT1, TMEM40, DSPP, OIP5, RNF152, CYSLTR2

Column: NIHMS53739-supplement-6.xlsx-Gene_sets-Unnamed_199
Caption: The list of the specific gene sets analysed and their sources are available in **Supplementary Table 4**
Genes (11): TMSB4X, RRP9, FYB1, GLIS2, CDCA2, CCNA2, TSPAN2, NRL, RAD18, WNT5A, MITF

Column: NIHMS53739-supplement-6.xlsx-Gene_sets-Unnamed_200
Caption: The list of the specific gene sets analysed and their sources are available in **Supplementary Table 4**
Genes (9): TIMELESS, SESTD1, WDR4, TNF, MAML3, PCDH7, HDAC7, RUNX1, RRBP1

Column: NIHMS53739-supplement-6.xlsx-Gene_sets-Unnamed_201
Caption: The list of the specific gene sets analysed and their sources are available in **Supplementary Table 4**
Genes (9): TNN, SFN, FSTL1, SHCBP1, TRA, FAM219A, MID1, S100A6, MYBL1

Column: NIHMS53739-supplement-6.xlsx-Gene_sets-Unnamed_202
Caption: The list of the specific gene sets analysed and their sources are available in **Supplementary Table 4**
Genes (9): GINS2, SPRR3, SAT1, CCNK, PDS5B, TP53I11, KIF4A, RGS19, TPX2

Column: NIHMS53739-supplement-6.xlsx-Gene_sets-Unnamed_203
Caption: The list of the specific gene sets analysed and their sources are available in **Supplementary Table 4**
Genes (9): COL1A1, ATP13A3, PRPS2, APOBEC3B, SDC1, KARS1, ALPK2, PLK1, TPM3

Column: NIHMS53739-supplement-6.xlsx-Gene_sets-Unnamed_204
Caption: The list of the specific gene sets analysed and their sources are available in **Supplementary Table 4**
Genes (10): SCN7A, SDC4, LMTK2, SPRED1, MCM10, NELFA, CCDC150, PCDHB14, TSPAN2, USP31

Column: NIHMS53739-supplement-6.xlsx-Gene_sets-Unnamed_205
Caption: The list of the specific gene sets analysed and their sources are available in **Supplementary Table 4**
Genes (10): MT1X, KIF18B, UGCG, ZNF267, SRGAP2, CFAP263, GNRHR, SEMA4B, TTR, PCDH17

Column: NIHMS53739-supplement-6.xlsx-Gene_sets-Unnamed_206
Caption: The list of the specific gene sets analysed and their sources are available in **Supplementary Table 4**
Genes (10): FOXA1, MPDZ, KNL1, MALL, FGF2, RICTOR, MICAL1, ODC1, SEMA4C, TUBB3

Column: NIHMS53739-supplement-6.xlsx-Gene_sets-Unnamed_207
Caption: The list of the specific gene sets analysed and their sources are available in **Supplementary Table 4**
Genes (10): RAB31, SERPINB1, GRB10, CHST7, VAMP2, C20orf173, TRIOBP, CCNB2, HIC2, TYRO3

Column: NIHMS53739-supplement-6.xlsx-Gene_sets-Unnamed_208
Caption: The list of the specific gene sets analysed and their sources are available in **Supplementary Table 4**
Genes (7): BCO2, SERPINB2, CDC6, VIL1, TBX5, HBEGF, KCTD14

Column: NIHMS53739-supplement-6.xlsx-Gene_sets-Unnamed_209
Caption: The list of the specific gene sets analysed and their sources are available in **Supplementary Table 4**
Genes (9): STAT4, SERPINB3, HOXB3, WT1, ATP10D, PCBP4, ATP13A4, E2F7, AXL

Column: NIHMS53739-supplement-6.xlsx-Gene_sets-Unnamed_210
Caption: The list of the specific gene sets analysed and their sources are available in **Supplementary Table 4**
Genes (9): ANGPTL4, PRICKLE1, TSC2, SERPINB5, NKX2-1, ZC3H12A, RNF128, EXPH5, CEP78

Column: NIHMS53739-supplement-6.xlsx-Gene_sets-Unnamed_211
Caption: The list of the specific gene sets analysed and their sources are available in **Supplementary Table 4**
Genes (7): POLA2, DGKZ, SESN2, ITPR2, PLA2G5, SOD2, SPPL2B

Column: NIHMS53739-supplement-6.xlsx-Gene_sets-Unnamed_212
Caption: The list of the specific gene sets analysed and their sources are available in **Supplementary Table 4**
Genes (7): ATOSB, SESN3, CKS2, SERPINH1, MKI67, IGFL1, SOX15

Column: NIHMS53739-supplement-6.xlsx-Gene_sets-Unnamed_213
Caption: The list of the specific gene sets analysed and their sources are available in **Supplementary Table 4**
Genes (8): PIMREG, EFNB1, SFN, DLGAP5, SYTL4, SCPEP1, BEX4, PLPP1

Column: NIHMS53739-supplement-6.xlsx-Gene_sets-Unnamed_214
Caption: The list of the specific gene sets analysed and their sources are available in **Supplementary Table 4**
Genes (8): CCNB2, CTPS2, CTPS1, POF1B, TBC1D10B, COTL1, PITRM1, SKP2

Column: NIHMS53739-supplement-6.xlsx-Gene_sets-Unnamed_215
Caption: The list of the specific gene sets analysed and their sources are available in **Supplementary Table 4**
Genes (9): EPB41L2, LMNA, SERPINE1, KLK5, PDLIM4, NDUFV2, CDC25C, ITGA6, SLC16A3

Column: NIHMS53739-supplement-6.xlsx-Gene_sets-Unnamed_216
Caption: The list of the specific gene sets analysed and their sources are available in **Supplementary Table 4**
Genes (9): LAMC2, PER2, KIF23, SMYD5, AP5Z1, TMEM97, SLC20A1, CCN1, NAMPT

Column: NIHMS53739-supplement-6.xlsx-Gene_sets-Unnamed_217
Caption: The list of the specific gene sets analysed and their sources are available in **Supplementary Table 4**
Genes (8): SLC2A14, TAGLN, MYCN, SPARC, TFE3, MMP28, UNC5B, APOL2

Column: NIHMS53739-supplement-6.xlsx-Gene_sets-Unnamed_218
Caption: The list of the specific gene sets analysed and their sources are available in **Supplementary Table 4**
Genes (8): ARHGEF1, SLC2A3, NUDT10, ESPL1, PALMD, ORC6, SCARB1, LARP4

Column: NIHMS53739-supplement-6.xlsx-Gene_sets-Unnamed_219
Caption: The list of the specific gene sets analysed and their sources are available in **Supplementary Table 4**
Genes (9): DUSP6, DNAH11, SLC4A2, SMTN, PRKD2, SLC16A5, SRP19, CENPL, GNG11

Column: NIHMS53739-supplement-6.xlsx-Gene_sets-Unnamed_220
Caption: The list of the specific gene sets analysed and their sources are available in **Supplementary Table 4**
Genes (8): SMURF2, SLC7A1, ENTPD6, RRM2, ALDH3A2, EID1, TNFSF10, FANCD2

Column: NIHMS53739-supplement-6.xlsx-Gene_sets-Unnamed_221
Caption: The list of the specific gene sets analysed and their sources are available in **Supplementary Table 4**
Genes (9): FIGNL1, EPB41L4A, TBC1D24, AGRN, ADGRB2, N4BP2L1, FAM111B, SOCS1, USP15

Column: NIHMS53739-supplement-6.xlsx-Gene_sets-Unnamed_222
Caption: The list of the specific gene sets analysed and their sources are available in **Supplementary Table 4**
Genes (8): SH2D2A, CENPF, SPRY4, MSRB3, PHLDA1, SH3RF1, TAOK2, RPRD2

Column: NIHMS53739-supplement-6.xlsx-Gene_sets-Unnamed_223
Caption: The list of the specific gene sets analysed and their sources are available in **Supplementary Table 4**
Genes (7): SMC4, ANLN, CCND1, MAGEA9, PRKAG2, SRRM2, DLC1

Column: NIHMS53739-supplement-6.xlsx-Gene_sets-Unnamed_224
Caption: The list of the specific gene sets analysed and their sources are available in **Supplementary Table 4**
Genes (8): KCNT2, NME8, STMN1, TROAP, BTG2, DENND2B, REEP1, TAF4B

Column: NIHMS53739-supplement-6.xlsx-Gene_sets-Unnamed_225
Caption: The list of the specific gene sets analysed and their sources are available in **Supplementary Table 4**
Genes (9): ASNS, FEN1, FARP2, DGKQ, STX1A, NDC80, TMX1, DDAH1, AQP3

Column: NIHMS53739-supplement-6.xlsx-Gene_sets-Unnamed_226
Caption: The list of the specific gene sets analysed and their sources are available in **Supplementary Table 4**
Genes (7): MND1, CSTA, CDH4, CAV1, PLXNB2, TBX3, RHOF

Column: NIHMS53739-supplement-6.xlsx-Gene_sets-Unnamed_227
Caption: The list of the specific gene sets analysed and their sources are available in **Supplementary Table 4**
Genes (9): ATP6V0A4, COPS7B, COL4A1, LDB3, TCF7L2, APOOL, EPHA2, CLDN19, WWTR1

Column: NIHMS53739-supplement-6.xlsx-Gene_sets-Unnamed_228
Caption: The list of the specific gene sets analysed and their sources are available in **Supplementary Table 4**
Genes (8): SQLE, RRM2, TFPI2, S100P, INPP5E, ADTRP, UNC5B, VWA3B

Column: NIHMS53739-supplement-6.xlsx-Gene_sets-Unnamed_229
Caption: The list of the specific gene sets analysed and their sources are available in **Supplementary Table 4**
Genes (9): EOMES, KIF2C, TGFA, PLAU, TSKU, RASSF7, MTM1, TRIP13, LIMK2

Column: NIHMS53739-supplement-6.xlsx-Gene_sets-Unnamed_230
Caption: The list of the specific gene sets analysed and their sources are available in **Supplementary Table 4**
Genes (8): FLNC, SVEP1, SENP6, TGFB2, ADK, MIS18A, PPM1H, GPX4

Column: NIHMS53739-supplement-6.xlsx-Gene_sets-Unnamed_231
Caption: The list of the specific gene sets analysed and their sources are available in **Supplementary Table 4**
Genes (8): ATXN7L3, WFS1, CHEK1, ASNS, CHMP2B, TIA1, CLTRN, ZNF83

Column: NIHMS53739-supplement-6.xlsx-Gene_sets-Unnamed_232
Caption: The list of the specific gene sets analysed and their sources are available in **Supplementary Table 4**
Genes (9): EMC9, TNFRSF4, TIMP1, PNISR, IRX5, TNS2, TEAD4, FANCI, ZC3H18

Column: NIHMS53739-supplement-6.xlsx-Gene_sets-Unnamed_233
Caption: The list of the specific gene sets analysed and their sources are available in **Supplementary Table 4**
Genes (9): DERL1, LAMA4, GSDME, ABCC3, BAG2, RNASEH2A, PPP2R1A, TNFRSF10A, TCEAL2

Column: NIHMS53739-supplement-6.xlsx-Gene_sets-Unnamed_234
Caption: The list of the specific gene sets analysed and their sources are available in **Supplementary Table 4**
Genes (9): ANKRD28, GDF15, CCN1, TNFRSF10B, PDCD4, PBK, NOS1AP, AKT1S1, TRAK2

Column: NIHMS53739-supplement-6.xlsx-Gene_sets-Unnamed_235
Caption: The list of the specific gene sets analysed and their sources are available in **Supplementary Table 4**
Genes (8): SPTA1, SKP2, LMO7, KANK2, TNFRSF12A, PCNA, ALG5, NOC2L

Column: NIHMS53739-supplement-6.xlsx-Gene_sets-Unnamed_236
Caption: The list of the specific gene sets analysed and their sources are available in **Supplementary Table 4**
Genes (8): NRXN3, MAP3K20, DSG3, NCAPH, BIRC5, UHRF1, TNRC6A, RHOF

Column: NIHMS53739-supplement-6.xlsx-Gene_sets-Unnamed_237
Caption: The list of the specific gene sets analysed and their sources are available in **Supplementary Table 4**
Genes (8): PEG10, GIT1, CHD2, RAC2, PHGDH, FXYD3, TOB1, PKHD1

Column: NIHMS53739-supplement-6.xlsx-Gene_sets-Unnamed_238
Caption: The list of the specific gene sets analysed and their sources are available in **Supplementary Table 4**
Genes (9): ARAP3, LIFR, TOP1, MYBL1, DGCR2, EML2, SCHIP1, KNSTRN, ADD2

Column: NIHMS53739-supplement-6.xlsx-Gene_sets-Unnamed_239
Caption: The list of the specific gene sets analysed and their sources are available in **Supplementary Table 4**
Genes (8): CYP1A1, SMIM7, CDK6, APCDD1, TPM1, CCNB1, CSPG4, MCAM

Column: NIHMS53739-supplement-6.xlsx-Gene_sets-Unnamed_240
Caption: The list of the specific gene sets analysed and their sources are available in **Supplementary Table 4**
Genes (9): TRIM22, MFAP5, PIEZO1, TMF1, XPNPEP3, MKI67, LHFPL6, CDCA3, SPRR2B

Column: NIHMS53739-supplement-6.xlsx-Gene_sets-Unnamed_241
Caption: The list of the specific gene sets analysed and their sources are available in **Supplementary Table 4**
Genes (6): PLPP5, TSPAN32, GALE, IFI44, NRIP1, TSC22D1

Column: NIHMS53739-supplement-6.xlsx-Gene_sets-Unnamed_242
Caption: The list of the specific gene sets analysed and their sources are available in **Supplementary Table 4**
Genes (8): TAGLN, TYMS, PFKFB3, SENP3, TTC8, TEF, PCDH7, IFI44

Column: NIHMS53739-supplement-6.xlsx-Gene_sets-Unnamed_243
Caption: The list of the specific gene sets analysed and their sources are available in **Supplementary Table 4**
Genes (6): DNM3, GCNT1, TUBA4A, AAAS, SPARC, TRIM21

Column: NIHMS53739-supplement-6.xlsx-Gene_sets-Unnamed_244
Caption: The list of the specific gene sets analysed and their sources are available in **Supplementary Table 4**
Genes (9): CIZ1, CNN3, MAOA, RGS2, NDST2, KIF14, MPPE1, GPR107, UAP1

Column: NIHMS53739-supplement-6.xlsx-Gene_sets-Unnamed_245
Caption: The list of the specific gene sets analysed and their sources are available in **Supplementary Table 4**
Genes (9): RRAS2, DHRS13, DOK4, CENPA, SP100, TLCD3A, RAD54B, CPE, ULBP2

Column: NIHMS53739-supplement-6.xlsx-Gene_sets-Unnamed_246
Caption: The list of the specific gene sets analysed and their sources are available in **Supplementary Table 4**
Genes (9): MCM5, UPP1, KLRK1, TSPAN17, NFIL3, ABCA12, L1CAM, CDH2, ADCY6

Column: NIHMS53739-supplement-6.xlsx-Gene_sets-Unnamed_247
Caption: The list of the specific gene sets analysed and their sources are available in **Supplementary Table 4**
Genes (6): RHOT2, FGFR1, ITGA3, VANGL2, CDK6, IFI44

Column: NIHMS53739-supplement-6.xlsx-Gene_sets-Unnamed_248
Caption: The list of the specific gene sets analysed and their sources are available in **Supplementary Table 4**
Genes (9): PRC1, TDRD9, VEGFA, CHORDC1, GPT2, PIM3, PC, ARF6, SYTL4

Column: NIHMS53739-supplement-6.xlsx-Gene_sets-Unnamed_249
Caption: The list of the specific gene sets analysed and their sources are available in **Supplementary Table 4**
Genes (8): CAPN6, WDR5, TRIP6, PPP1R9A, MT1F, HNRNPAB, CLEC3B, COL4A3

Column: NIHMS53739-supplement-6.xlsx-Gene_sets-Unnamed_250
Caption: The list of the specific gene sets analysed and their sources are available in **Supplementary Table 4**
Genes (7): PPARA, CDR2L, ZBED2, UBASH3B, PKMYT1, RBBP8, TARS1

Column: NIHMS53739-supplement-6.xlsx-Gene_sets-Unnamed_251
Caption: The list of the specific gene sets analysed and their sources are available in **Supplementary Table 4**
Genes (7): IGFBP7, LPAR1, ZFP36, HEG1, SAMD1, TMTC2, ACKR5

Column: NIHMS53739-supplement-6.xlsx-Gene_sets-Unnamed_252
Caption: The list of the specific gene sets analysed and their sources are available in **Supplementary Table 4**
Genes (9): AP1AR, NCAPG, WWC1, SKIC2, SLC17A7, CNKSR1, TIMELESS, PTPRK, ZKSCAN8

Column: NIHMS53739-supplement-6.xlsx-Gene_sets-Unnamed_253
Caption: The list of the specific gene sets analysed and their sources are available in **Supplementary Table 4**
Genes (6): BAG6, LRR1, MMP28, KRT4, ADRA1D, PDLIM2

Column: NIHMS53739-supplement-6.xlsx-Gene_sets-Unnamed_254
Caption: The list of the specific gene sets analysed and their sources are available in **Supplementary Table 4**
Genes (5): TMEM158, CPA3, IRAK1BP1, GTSE1, PIMREG

Column: NIHMS53739-supplement-6.xlsx-Gene_sets-Unnamed_255
Caption: The list of the specific gene sets analysed and their sources are available in **Supplementary Table 4**
Genes (7): CR2, DNMT1, FXR2, FSCN1, SPN, SPRED2, SLC45A3

Column: NIHMS53739-supplement-6.xlsx-Gene_sets-Unnamed_256
Caption: The list of the specific gene sets analysed and their sources are available in **Supplementary Table 4**
Genes (7): CKAP2L, MCM6, PPP2R5D, ELL3, PCLAF, KRT13, SLC6A15

Column: NIHMS53739-supplement-6.xlsx-Gene_sets-Unnamed_257
Caption: The list of the specific gene sets analysed and their sources are available in **Supplementary Table 4**
Genes (8): AKAP12, DDX39A, TP63, CTSH, EGR1, ADAM15, LIG1, SCARA3

Column: NIHMS53739-supplement-6.xlsx-Gene_sets-Unnamed_258
Caption: The list of the specific gene sets analysed and their sources are available in **Supplementary Table 4**
Genes (7): TIMP2, SNTB1, RAB3B, PYGB, GINS1, MCM3, RECQL4

Column: NIHMS53739-supplement-6.xlsx-Gene_sets-Unnamed_259
Caption: The list of the specific gene sets analysed and their sources are available in **Supplementary Table 4**
Genes (8): USP1, VAMP4, UBA1, ADGRV1, SMG7, OTUD7B, TCF4, NAA15

Column: NIHMS53739-supplement-6.xlsx-Gene_sets-Unnamed_260
Caption: The list of the specific gene sets analysed and their sources are available in **Supplementary Table 4**
Genes (8): NPHP1, PAPLN, PC, FGFR1, HOGA1, CSF1R, IRF9, TRPC3

Column: NIHMS53739-supplement-6.xlsx-Gene_sets-Unnamed_261
Caption: The list of the specific gene sets analysed and their sources are available in **Supplementary Table 4**
Genes (6): PLD5, IL1RAP, LETM2, SBSN, KRT80, PML

Column: NIHMS53739-supplement-6.xlsx-Gene_sets-Unnamed_262
Caption: The list of the specific gene sets analysed and their sources are available in **Supplementary Table 4**
Genes (6): LRCH3, CIC, BLM, FKBP10, NFE2L2, TMEM97

Column: NIHMS53739-supplement-6.xlsx-Gene_sets-Unnamed_263
Caption: The list of the specific gene sets analysed and their sources are available in **Supplementary Table 4**
Genes (8): COL12A1, ADRB2, IL31RA, SFXN5, CLDND1, TMEM97, SOCS1, SFXN2

Column: NIHMS53739-supplement-6.xlsx-Gene_sets-Unnamed_264
Caption: The list of the specific gene sets analysed and their sources are available in **Supplementary Table 4**
Genes (8): FKBP1B, CADM4, ETS2, DIAPH3, WNT8A, FSCN1, IFNGR1, PCGF2

Column: NIHMS53739-supplement-6.xlsx-Gene_sets-Unnamed_265
Caption: The list of the specific gene sets analysed and their sources are available in **Supplementary Table 4**
Genes (8): RFC5, PTGFR, PLEKHG4, FBXL8, FYN, TMEM267, DEPDC1, SH2D4A

Column: NIHMS53739-supplement-6.xlsx-Gene_sets-Unnamed_266
Caption: The list of the specific gene sets analysed and their sources are available in **Supplementary Table 4**
Genes (8): CSRP2, RIPOR2, SMC4, YARS1, RIMKLB, PIK3R1, FYN, ATG9A

Column: NIHMS53739-supplement-6.xlsx-Gene_sets-Unnamed_267
Caption: The list of the specific gene sets analysed and their sources are available in **Supplementary Table 4**
Genes (7): ZNF367, CXCL8, NASP, SMC2, NAV3, SASH1, SSBP1

Column: NIHMS53739-supplement-6.xlsx-Gene_sets-Unnamed_268
Caption: The list of the specific gene sets analysed and their sources are available in **Supplementary Table 4**
Genes (7): HSPA4, FOXM1, TUFT1, OXSR1, RAPH1, GPR4, PRSS23

Column: NIHMS53739-supplement-6.xlsx-Gene_sets-Unnamed_269
Caption: The list of the specific gene sets analysed and their sources are available in **Supplementary Table 4**
Genes (6): TSPAN2, RAB7B, KLHL7, TMPO, CDCA7, PDE4A

Column: NIHMS53739-supplement-6.xlsx-Gene_sets-Unnamed_270
Caption: The list of the specific gene sets analysed and their sources are available in **Supplementary Table 4**
Genes (8): PPP1R11, HDAC7, UBE2S, PSG5, TRA2B, CREB5, ABCE1, CA12

Column: NIHMS53739-supplement-6.xlsx-Gene_sets-Unnamed_271
Caption: The list of the specific gene sets analysed and their sources are available in **Supplementary Table 4**
Genes (8): ZXDB, EIF2S2, TMEM97, GINS4, AXL, CYP39A1, ASAP3, TK1

Column: NIHMS53739-supplement-6.xlsx-Gene_sets-Unnamed_272
Caption: The list of the specific gene sets analysed and their sources are available in **Supplementary Table 4**
Genes (7): FSTL1, KCTD4, CD55, DAB2IP, TMEM139, ASPM, HNRNPA1

Column: NIHMS53739-supplement-6.xlsx-Gene_sets-Unnamed_273
Caption: The list of the specific gene sets analysed and their sources are available in **Supplementary Table 4**
Genes (8): KIF4A, ATP13A3, LRP8, RASGRP3, HOXA7, PEMT, PKN1, TNFAIP3

Column: NIHMS53739-supplement-6.xlsx-Gene_sets-Unnamed_274
Caption: The list of the specific gene sets analysed and their sources are available in **Supplementary Table 4**
Genes (8): EPCAM, PRAG1, CEBPD, CXXC5, MINDY3, MCM5, B4GALT2, FKTN

Column: NIHMS53739-supplement-6.xlsx-Gene_sets-Unnamed_275
Caption: The list of the specific gene sets analysed and their sources are available in **Supplementary Table 4**
Genes (7): GXYLT2, FBRS, AP3M2, RAB7B, COL4A2, SMCO4, PLK1

Column: NIHMS53739-supplement-6.xlsx-Gene_sets-Unnamed_276
Caption: The list of the specific gene sets analysed and their sources are available in **Supplementary Table 4**
Genes (6): ATP1A4, EZH2, CIRBP, STN1, CEP55, SLC44A2

Column: NIHMS53739-supplement-6.xlsx-Gene_sets-Unnamed_277
Caption: The list of the specific gene sets analysed and their sources are available in **Supplementary Table 4**
Genes (6): EGFL6, BIRC5, EAPP, RBPMS, GNG11, ANGPT1

Column: NIHMS53739-supplement-6.xlsx-Gene_sets-Unnamed_278
Caption: The list of the specific gene sets analysed and their sources are available in **Supplementary Table 4**
Genes (8): CD2AP, COL4A2, NQO1, ABCG1, RAB5C, MASP2, NCAPG2, CALU

Column: NIHMS53739-supplement-6.xlsx-Gene_sets-Unnamed_279
Caption: The list of the specific gene sets analysed and their sources are available in **Supplementary Table 4**
Genes (7): HTR7, TMEFF2, KNL1, SCMH1, ARRDC1, HPN, MGLL

Column: NIHMS53739-supplement-6.xlsx-Gene_sets-Unnamed_280
Caption: The list of the specific gene sets analysed and their sources are available in **Supplementary Table 4**
Genes (8): CHST7, GPC6, CSF2RA, ATP1B1, ETV5, PPP1R14B, C2orf15, CPAP

Column: NIHMS53739-supplement-6.xlsx-Gene_sets-Unnamed_281
Caption: The list of the specific gene sets analysed and their sources are available in **Supplementary Table 4**
Genes (5): PTGES, CREB3L2, LETM2, SELENBP1, SLCO2B1

Column: NIHMS53739-supplement-6.xlsx-Gene_sets-Unnamed_282
Caption: The list of the specific gene sets analysed and their sources are available in **Supplementary Table 4**
Genes (8): GCK, HACD3, E2F7, CROT, SULT1A1, CTSC, GTPBP2, SRSF5

Column: NIHMS53739-supplement-6.xlsx-Gene_sets-Unnamed_283
Caption: The list of the specific gene sets analysed and their sources are available in **Supplementary Table 4**
Genes (7): NCR3, BRCA1, FBXL7, PRCC, PDE7A, MCM2, AP1S1

Column: NIHMS53739-supplement-6.xlsx-Gene_sets-Unnamed_284
Caption: The list of the specific gene sets analysed and their sources are available in **Supplementary Table 4**
Genes (7): SERPINE1, TEX9, DCN, CTSS, NDE1, PTK7, POLA2

Column: NIHMS53739-supplement-6.xlsx-Gene_sets-Unnamed_285
Caption: The list of the specific gene sets analysed and their sources are available in **Supplementary Table 4**
Genes (6): PLD1, ATP13A3, BANP, CFHR1, IBA57, OTUD1

Column: NIHMS53739-supplement-6.xlsx-Gene_sets-Unnamed_286
Caption: The list of the specific gene sets analysed and their sources are available in **Supplementary Table 4**
Genes (8): NRP2, EXO1, KIF21A, URB2, CBS, ITGA6, MKI67, SACK1D

Column: NIHMS53739-supplement-6.xlsx-Gene_sets-Unnamed_287
Caption: The list of the specific gene sets analysed and their sources are available in **Supplementary Table 4**
Genes (7): MAN2A1, LTBP2, DOCK11, DLGAP5, KRT1, CTBP1, MTHFD2

Column: NIHMS53739-supplement-6.xlsx-Gene_sets-Unnamed_288
Caption: The list of the specific gene sets analysed and their sources are available in **Supplementary Table 4**
Genes (7): TTYH3, ACSL6, PEG10, ST6GAL1, UGT8, NXPE3, EIF1

Column: NIHMS53739-supplement-6.xlsx-Gene_sets-Unnamed_289
Caption: The list of the specific gene sets analysed and their sources are available in **Supplementary Table 4**
Genes (7): UBE2E2, CCNB2, PSAT1, CCN1, LPIN2, HOXA9, PDCD4

Column: NIHMS53739-supplement-6.xlsx-Gene_sets-Unnamed_290
Caption: The list of the specific gene sets analysed and their sources are available in **Supplementary Table 4**
Genes (6): NR1I4, CDC25C, BRIP1, GATA3, GALNT14, DLL1

Column: NIHMS53739-supplement-6.xlsx-Gene_sets-Unnamed_291
Caption: The list of the specific gene sets analysed and their sources are available in **Supplementary Table 4**
Genes (8): MICAL3, TK1, ITGA2, RNPC3, TMPO, DYNC1H1, HMBS, PIGH

Column: NIHMS53739-supplement-6.xlsx-Gene_sets-Unnamed_292
Caption: The list of the specific gene sets analysed and their sources are available in **Supplementary Table 4**
Genes (8): MTA2, CFAP300, KIF23, HYCC2, SFPQ, CARD10, TMEFF1, GLS

Column: NIHMS53739-supplement-6.xlsx-Gene_sets-Unnamed_293
Caption: The list of the specific gene sets analysed and their sources are available in **Supplementary Table 4**
Genes (6): NSD2, AIF1, TAGLN, CTPS1, TAS2R50, CPNE2

Column: NIHMS53739-supplement-6.xlsx-Gene_sets-Unnamed_294
Caption: The list of the specific gene sets analysed and their sources are available in **Supplementary Table 4**
Genes (7): CTNNA1, PHF19, TGM4, ESYT1, RDH11, ORC6, SLC22A5

Column: NIHMS53739-supplement-6.xlsx-Gene_sets-Unnamed_295
Caption: The list of the specific gene sets analysed and their sources are available in **Supplementary Table 4**
Genes (8): HDAC4, ACSL3, ERG, MKI67, MTFR2, PNPLA3, DUSP6, CP

Column: NIHMS53739-supplement-6.xlsx-Gene_sets-Unnamed_296
Caption: The list of the specific gene sets analysed and their sources are available in **Supplementary Table 4**
Genes (7): TMEM139, SLC7A1, IQGAP1, CRYM, PEG10, CUX1, QSOX1

Column: NIHMS53739-supplement-6.xlsx-Gene_sets-Unnamed_297
Caption: The list of the specific gene sets analysed and their sources are available in **Supplementary Table 4**
Genes (8): BRCA2, NUCKS1, OS9, BMP4, MAOA, SPCS3, FAM111B, CSRP3

Column: NIHMS53739-supplement-6.xlsx-Gene_sets-Unnamed_298
Caption: The list of the specific gene sets analysed and their sources are available in **Supplementary Table 4**
Genes (8): MARCKS, PHF19, PLK1, OR7D2, CYB5A, EVI2B, DUSP4, MEAK7

Column: NIHMS53739-supplement-6.xlsx-Gene_sets-Unnamed_299
Caption: The list of the specific gene sets analysed and their sources are available in **Supplementary Table 4**
Genes (8): KCNK1, TAX1BP3, CENPF, GLI1, SYNE1, SNAP25, ELF3, G2E3

Column: NIHMS53739-supplement-6.xlsx-Gene_sets-Unnamed_300
Caption: The list of the specific gene sets analysed and their sources are available in **Supplementary Table 4**
Genes (7): CDC42EP3, JADE2, TMSB10, H2BC5, KCTD15, BUB1, CDCA3

Column: NIHMS53739-supplement-6.xlsx-Gene_sets-Unnamed_301
Caption: The list of the specific gene sets analysed and their sources are available in **Supplementary Table 4**
Genes (7): DACH2, GYPA, APOL2, CARD6, DLC1, HMGA1, NOCT

Column: NIHMS53739-supplement-6.xlsx-Gene_sets-Unnamed_302
Caption: The list of the specific gene sets analysed and their sources are available in **Supplementary Table 4**
Genes (7): SPRED1, HSPA2, NDC1, NET1, DPM2, MCOLN1, ALPK2

Column: NIHMS53739-supplement-6.xlsx-Gene_sets-Unnamed_303
Caption: The list of the specific gene sets analysed and their sources are available in **Supplementary Table 4**
Genes (7): GSTA2, SLC2A5, REEP1, C1orf116, OGDH, TM7SF2, BRIP1
